Gene lists read by software from the paper's tables and supplementary files (Rummagene). Names were converted to human gene symbols, whatever the organism studied; row order is not kept.

Genes (16): SYK, PTGS2, EGFR, HIF1A, MMP2, PIK3R1, KDR, BLNK, IL2, AKT1, IGF1R, MMP9, PTK2, HGF, MET, CA9
Column: nutrients-16-00566.nxml-Table_4-Gene_Symbol

Genes (49): AKR1B10, AKR1C4, CCNB3, PLA2G1B, KDR, AXL, PIK3CG, GLO1, ALOX12, ABCB1, CAMK2B, SYK, AKR1B1, HSD17B2, GSK3B, TWIST1, FLT3, CCNB2, CXCR1, IGF1R, ALK, AKR1C2, MMP9, MMP2, AHR, ALOX15, CCNB1, PYGL, PLK1, ESR2, PTK2, TERT, TYR, CYP1B1, NOX4, HSD17B1, EGFR, AKT1, MET, AKR1C3, INSR, CYP19A1, MAOA, MMP3, CDK1, AKR1A1, DAPK1, AKR1C1, PIK3R1
Column: nutrients-16-00566.nxml-Table_5-Gene_Symbol

Genes (24): FABP4, GABRB2, CYP19A1, PPARA, GABRA2, GRIA2, GRIK5, HSD11B2, SLC1A1, GRIK3, GABRG2, SLC1A2, FABP5, GRIA1, PPARD, GRIK1, CPT1A, CYP27B1, HSD17B3, HMGCR, GRIK2, HSD11B1, FABP3, GRIA4
Column: nutrients-16-00566.nxml-Table_6-Gene_Symbol

Genes (10): CDK6, IGF1R, CYP1B1, CDK2, PIK3R1, EGFR, AHR, GSK3B, MAOA, MET
Column: nutrients-16-00566.nxml-Table_8-Genes

Paper: PMC10893457
